Paper: PMC10929143
Gene lists read by software from the paper's tables and supplementary files (Rummagene). Names were converted to human gene symbols, whatever the organism studied; row order is not kept.

Column: 40104_2024_Article_1002.nxml-Table_1-Gene_symbol
Genes (8): A2M, ALB, C3, FLNA, HBB, MYH9, PLEC, TF

Column: 40104_2024_Article_1002.nxml-Table_2-Gene_symbol
Genes (7): A2M, ALB, C3, HBB, MYH9, PLEC, TF

Column: 40104_2024_Article_1002.nxml-Table_3-Gene_symbol
Genes (39): C8A, CAV1, CCR5, CD14, CD151, CYBA, DLG1, DNM1, EPB42, GBA1, GPLD1, HECTD1, HMOX1, IFI35, ISG15, KDELR1, LBP, MAP2K1, MAPK14, MSH2, NCKAP1L, PAFAH1B1, PKN1, RAB6A, RABL3, RFTN1, RPS6, S100A7, S100A9, SBDS, SH2B2, SHMT2, SIN3A, SLA, SLC11A2, STXBP2, SYNCRIP, VAMP7, ZNFX1

Column: 40104_2024_Article_1002.nxml-Table_4-Gene_symbol
Genes (16): ACTN3, CLDN7, CYP1B1, DLG1, DPP4, EMILIN1, HAPLN1, ITGAM, LPXN, POSTN, RHOB, S100A9, SORBS1, STK10, TGFBI, TNC

Column: 40104_2024_Article_1002.nxml-Table_5-Gene_symbol
Genes (14): ABAT, CCT3, CCT7, DIAPH2, DLG1, HECTD1, HPGD, HSD17B2, INHBB, MAP2K1, MAPK14, MSH2, PITHD1, RPS6

Column: 40104_2024_Article_1002.nxml-Table_6-Gene_symbol
Genes (43): ABI1, ARHGEF2, BAG6, BAX, BTNL9, C5AR1, CCL16, CD248, CD44, CFD, CFP, CIAPIN1, CIB1, CYBB, EIF2B1, EIF2B2, ELANE, EXOSC6, HP, HRAS, HSPA9, IDE, IFIH1, IGL, IL1RN, ITGA9, JAGN1, MMP9, MRC1, MYD88, PAFAH1B1, PPIB, PQBP1, PRDX1, PSMB6, PTN, RAB43, RARRES2, RBM14, SPTA1, STX4, UFL1, VNN1

Column: 40104_2024_Article_1002.nxml-Table_7-Gene_symbol
Genes (21): CCN2, CD63, CD93, CDH17, EGFR, FAP, FN1, ITGA3, ITGA9, ITGAX, ITGB4, LAMA3, LAMA5, NRCAM, PARVA, RAP2B, SYNJ2BP, THBS4, TJP3, TNXB, VNN1

Column: 40104_2024_Article_1002.nxml-Table_8-Gene_symbol
Genes (20): ADCY3, ATRX, BAG6, BAX, CD46, CIB1, EIF2B2, GGT1, HSD11B2, HSD17B4, IFT20, IFT27, MMP2, PAFAH1B2, PGR, PTN, RAD23B, ROPN1L, RPL10L, WDR77

Column: 40104_2024_Article_1002.nxml-Table_9-Gene_symbol
Genes (9): A2M, COL12A1, FLNA, FN1, HBE1, HSPG2, KRT14, MYH9, PLEC

Column: 40104_2024_Article_1002.nxml-Table_10-Gene_symbol
Genes (96): ADAM9, AFDN, ATP1B1, BCAM, CCN2, CD34, CD44, CD63, CD93, CDH1, CDH5, CDK5, CLDN4, CLDN6, COL3A1, COL6A3, COL7A1, CRB2, CTNNB1, CTNND1, DLG1, DPP4, DSG2, DSP, ESAM, EZR, FAP, FERMT1, FERMT2, FERMT3, FGG, FN1, FZD7, GPC4, HAPLN1, HAPLN3, HSP90AB1, ICAM1, ILK, ITGA1, ITGA2, ITGA3, ITGA4, ITGA5, ITGA6, ITGA8, ITGA9, ITGAM, ITGAV, ITGB1, ITGB3, ITGB4, JAM3, LAMA1, LAMA3, LAMA4, LAMA5, LAMB1, LAMC1, LGALS3BP, LPP, LYVE1, MUC4, NCAM1, NECTIN2, NID1, NINJ1, NPTN, NT5E, PARVA, PBXIP1, PDGFRA, PECAM1, PKP2, PODXL, POSTN, PPP1CA, PSEN1, PTK7, RIC8A, RPSA, S100A8, SCARB1, SPON1, STAB1, TGFBI, THBS1, TLN1, TLN2, TNC, TNXB, TOR1A, VCAN, VCL, VTN, VWF

Column: 40104_2024_Article_1002.nxml-Table_11-Gene_symbol
Genes (85): AAAS, ACE, ACTR3, ADCY3, AFP, ANXA1, APOB, ATRX, BAX, BCAP31, CBS, CCDC134, CCT3, CCT4, CCT8, CD46, CD9, CDK1, CELF1, CLIC4, CNTFR, CRKL, CRTAP, CTNNB1, CYP19A1, DHX36, DIAPH2, DLG1, DNAJC19, EIF2B2, EIF2B5, FETUB, GOLGA3, GPX4, HERC4, HEXA, HEXB, HSD11B2, HSD17B2, HSD17B4, HSP90AB1, ITGB4, KDR, KPNA6, KRT19, KRT9, LHFPL2, LRP2, MAPK14, MSH2, NCAPD2, NECTIN2, NOTCH1, NOTCH2, PAFAH1B1, PARK7, PBXIP1, PDGFRA, PHB2, PLTP, PRDX3, PRKACA, PRMT7, PTGS2, PTPN11, QKI, RAD21, RAD23B, RNF114, RTCB, SEPTIN7, SERPINB5, SF1, SLIT2, SMAD1, SMC1A, SMC2, SMC3, SORD, ST14, TCP1, UBAP2L, VDAC2, WDR77, XRN2
